Paper: PMC8255942
Gene lists read by software from the paper's tables and supplementary files (Rummagene). Names were converted to human gene symbols, whatever the organism studied; row order is not kept.

Column: main.nxml--Gene_name
Caption: at least one of the nucleome datasets previously published, including PARP1 ((72), see also **Table 3**  List of potential PtdIns(3,4,5)P3-binding proteins annotated to DNA repair3MPGXRCC5PARP1RECQLPRKDCLIG3DDB2NBN
Genes (8): LIG3, PARP1, DDB2, NBN, XRCC5, RECQL, MPG, PRKDC

Column: mmc1.docx-3-Protein_folding_response_to_heat_1
Caption: Supplemental Figures S1–S5 and Tables S1, S2 and S4
Genes (25): EEF1A2, HSP90AA1, EIF3A, HSPA9, FXR2, EIF2S3, EIF3C, PPIB, FARSA, HSPA1B, HSP90AB1, EIF3CL, EEF1G, EIF3F, EEF1A1, EEF2, FARSB, FXR1, EIF3E, HSPA2, HSPA8, EIF3L, EIF2S3B, EIF2S1, HSPA5

Column: mmc1.docx-4-Unnamed_1
Caption: Supplemental Figures S1–S5 and Tables S1, S2 and S4
Genes (20): FXR2, KHSRP, SYNCRIP, FUBP1, PRPF19, FUBP3, SF3A2, SND1, CCAR2, SF3A3, SF3B3, SF3B2, SF3A1, WTAP, FXR1, HNRNPK, HNRNPM, LIG3, PELO, CSTF3
